Source: Rummagene, which extracts columns of genes from supplementary tables. Genes are given as human symbols even where the study used another organism, and not in the table's order.

Genes (5): GAPDH, IRF3, IRF7, STING1, TBK1
Column: jci-136-194441-s195.pdf-4-Unnamed_0

Paper: PMC12904713
